Paper: PMC7873889
Source: Rummagene, which extracts columns of genes from supplementary tables. Genes are given as human symbols even where the study used another organism, and not in the table's order.

Column: DataSheet_1.docx-4-Hugo_Symbol
Caption: in a person’s genome. Most of the high-frequency SNPs have been recorded in dbSNP. **Supplementary Table 1**  Click here for additional data file
Genes (7): ARID4A FANCL DIS3 FANCA HSP90AB1 COL2A1 ABL2
